Paper: PMC10799891
Source: Rummagene, which extracts columns of genes from supplementary tables. Genes are given as human symbols even where the study used another organism, and not in the table's order.

Column: 41531_2024_636_MOESM6_ESM.xlsx-SData_4-Supplementary_Data_4_Previously_reported_PD_genes_from_blood_RNAseq_studies
Genes (292): A2M, ABCB4, ACCS, ADAMTS2, ADARB2, ADGRG7, AGPAT4, AHSP, ALDH1A1, ALOX15, ALOX15B, ALOX5AP, ANKRD22, ANKRD30BL, APCDD1, APOBEC3B, APOL4, ARG1, ARHGEF17, ARMC9, ART3, ATF3, AZU1, BCAT1, BCL2A1, BEX1, BIRC5, BPI, BTNL9, C1QA, C1QB, C1QC, C2, CA6, CACNG8, CALHM6, CCL3L1, CCL3L3, CD160, CD163, CD209, CD36, CDC20, CDK14, CDK15, CDT1, CEACAM6, CEACAM8, CFAP95, CFB, CFH, CLC, CLEC2B, CLEC6A, CNTNAP2, COL19A1, COMMD6, CORIN, COX6C, COX7B, CPA6, CPM, CTSE, CTSG, CTSL, CXCL10, CXCL12, CYP26B1, DAAM2, DEFA4, DGKK, DLG2, DLGAP2, DMTN, DPYSL4, DRAXIN, ECHDC3, EGR2, EMID1, ENOSF1, EPB41L3, EPM2AIP1, EPPK1, ETV7, FAM107A, FAM219B, FCER2, FCGR1A, FCRL1, FCRL2, FLT3, FN1, FOLR3, FOSB, FST, GBP1, GBP6, GFPT2, GGT5, GLDN, GLIPR1, GMPPA, GPR84, GRB10, GRIN3A, GTF2H2, GYPC, H2AC7, H3C4, H3C6, HBD, HBG1, HBM, HFM1, HJURP, IFI44L, IFIT1, IGFBP2, IGLL5, IL18R1, IL1R2, IL5RA, INHBB, IQSEC3, ITGB4, ITLN1, JCHAIN, JPH4, KCNH8, KCNJ10, KIF14, KIF18B, KIN, KLC3, KLHDC7B, KLHDC8B, KRT1, KRT79, LCN8, LGALS9B, LHFPL2, LILRA3, LIPM, LIX1, LRRN1, LSM3, LSMEM1, LTF, LUC7L3, LY96, MAPK10, MARCHF1, MDGA1, MICU3, MKI67, MMP8, MMP9, MOCS1, MPO, MRGPRE, MSLN, MSR1, MYL4, MYO16, MYO18B, MYOF, MYOM2, MYT1L, NAIP, NCAPG2, NECAB2, NECTIN2, NFXL1, NIBAN3, NPEPPS, NPFFR1, NXF3, OCLN, OGT, OLAH, OLFML2B, OLIG1, OLIG2, OR7D2, OVCH1, P2RX7, PC, PCGF3, PDCD1LG2, PDE3A, PGLYRP1, PGM5, PKM, PNMA8A, PPFIA4, PPP1R9A, PPP2R3B, PPT1, PRP4K, PRSS33, PRSS41, PTGDR2, PTH2R, PTPN4, PYHIN1, RAB32, RAB39A, RAD51C, RCAN1, RGL3, RNASE1, RNASE3, RNF175, RPL34, RPRM, RPS24, RRM2, RSAD2, RUFY4, RUNDC3A, S100A8, S100B, SAMD4A, SAXO2, SDC3, SIGLEC1, SIGLEC16, SIGLEC8, SLAMF7, SLAMF8, SLC1A3, SLC25A39, SLC29A1, SLC2A14, SLC38A11, SLC5A11, SLC6A12, SLCO5A1, SLIT2, SMIM1, SMN1, SMOC2, SMPD3, SNCA, SOWAHC, ST18, STAP1, STARD9, STAT4, STOX1, SUSD4, SYCE1, SYTL2, TARS2, TBC1D3, TCF4, TCL1B, TCN2, TESC, TGM2, TGM3, TKTL1, TLR7, TMC5, TMEM45A, TMTC1, TNNT1, TOP2A, TPST1, TPX2, TRPC6, TRPV4, TRPV5, TSPAN13, TUBA3C, TUBB6, UBE2J1, UGT2B11, UNC45B, UNC5B, VAMP5, VSIG10, VSIG4, VSTM1, VWCE, WARS1, WASHC2A, WFDC10B, WFDC13, ZBED11, ZDHHC11, ZNF142

Column: 41531_2024_636_MOESM6_ESM.xlsx-SData_4-Unnamed_1
Genes (245): A2M, ABCB4, ACCS, ADARB2, AGPAT4, AHSP, ALDH1A1, ALOX15, ALOX15B, ALOX5AP, ANKRD22, ANKRD30BL, APCDD1, APOBEC3B, APOL4, ARG1, ARHGEF17, ARMC9, ART3, ATF3, AZU1, BCAT1, BCL2A1, BIRC5, BPI, BTNL9, C1QA, C1QB, C2, CA6, CACNG8, CALHM6, CD160, CD163, CD209, CD36, CDC20, CDK14, CDK15, CDT1, CEACAM6, CEACAM8, CFH, CLC, CLEC2B, CLEC6A, CNTNAP2, COL19A1, COMMD6, CORIN, COX6C, COX7B, CPM, CTSE, CTSG, CTSL, CXCL10, DAAM2, DEFA4, DGKK, DLG2, DMTN, DPYSL4, DRAXIN, ECHDC3, EMID1, ENOSF1, EPB41L3, EPM2AIP1, EPPK1, ETV7, FAM219B, FCER2, FCGR1A, FCRL1, FCRL2, FLT3, FN1, FOLR3, FOSB, GBP1, GBP6, GFPT2, GGT5, GLIPR1, GMPPA, GPR84, GRB10, GRIN3A, GTF2H2, GYPC, H2AC7, H3C4, HBM, HJURP, IFI44L, IFIT1, IGFBP2, IGLL5, IL18R1, IL1R2, IL5RA, INHBB, IQSEC3, ITGB4, ITLN1, JCHAIN, KCNH8, KIF14, KIF18B, KIN, KLC3, KLHDC7B, KLHDC8B, KRT1, KRT79, LGALS9B, LHFPL2, LRRN1, LSM3, LSMEM1, LTF, LUC7L3, LY96, MAPK10, MARCHF1, MDGA1, MICU3, MKI67, MMP8, MMP9, MOCS1, MPO, MSR1, MYL4, MYO16, MYO18B, MYOF, MYOM2, MYT1L, NAIP, NCAPG2, NECAB2, NECTIN2, NFXL1, NIBAN3, NPEPPS, NPFFR1, OCLN, OGT, OLAH, OLFML2B, OLIG1, OLIG2, OR7D2, P2RX7, PC, PCGF3, PDCD1LG2, PDE3A, PGLYRP1, PGM5, PKM, PNMA8A, PPFIA4, PPP1R9A, PPP2R3B, PPT1, PRP4K, PRSS33, PTGDR2, PTH2R, PTPN4, PYHIN1, RAB32, RAB39A, RAD51C, RCAN1, RNASE3, RNF175, RPL34, RPS24, RRM2, RSAD2, RUFY4, RUNDC3A, S100A8, S100B, SAMD4A, SDC3, SIGLEC1, SIGLEC16, SIGLEC8, SLAMF7, SLAMF8, SLC1A3, SLC25A39, SLC29A1, SLC2A14, SLC38A11, SLC6A12, SLCO5A1, SMIM1, SMN1, SMPD3, SNCA, SOWAHC, ST18, STAP1, STARD9, STAT4, STOX1, SUSD4, SYTL2, TARS2, TCF4, TCL1B, TCN2, TESC, TGM2, TGM3, TKTL1, TLR7, TMC5, TMEM45A, TMTC1, TNNT1, TOP2A, TPST1, TPX2, TRPC6, TSPAN13, TUBB6, UBE2J1, UNC45B, VAMP5, VSIG10, VSIG4, VSTM1, VWCE, WARS1, WASHC2A, ZBED11, ZDHHC11, ZNF142

Column: 41531_2024_636_MOESM6_ESM.xlsx-SData_4-Unnamed_2
Genes (287): A2M, ABCB4, ACCS, ADAMTS2, ADARB2, AGPAT4, AHSP, ALDH1A1, ALOX15, ALOX15B, ALOX5AP, ANKRD22, ANKRD30BL, APCDD1, APOBEC3B, APOL4, ARG1, ARHGEF17, ARMC9, ART3, ATF3, AZU1, BCAT1, BCL2A1, BEX1, BIRC5, BPI, BTNL9, C1QA, C1QB, C1QC, C2, CA6, CACNG8, CALHM6, CCL3L3, CD160, CD163, CD209, CD36, CDC20, CDK14, CDK15, CDT1, CEACAM6, CEACAM8, CFAP95, CFB, CFH, CLC, CLEC2B, CLEC6A, CNTNAP2, COL19A1, COMMD6, CORIN, COX6C, COX7B, CPA6, CPM, CTSE, CTSG, CTSL, CXCL10, CXCL12, CYP26B1, DAAM2, DEFA4, DGKK, DLG2, DLGAP2, DMTN, DPYSL4, DRAXIN, ECHDC3, EGR2, EMID1, ENOSF1, EPB41L3, EPM2AIP1, EPPK1, ETV7, FAM107A, FAM219B, FCER2, FCGR1A, FCRL1, FCRL2, FLT3, FN1, FOLR3, FOSB, FST, GBP1, GBP6, GFPT2, GGT5, GLDN, GLIPR1, GMPPA, GPR84, GRB10, GRIN3A, GTF2H2, GYPC, H2AC7, H3C4, HBD, HBG1, HBM, HFM1, HJURP, IFI44L, IFIT1, IGFBP2, IGLL5, IL18R1, IL1R2, IL5RA, INHBB, IQSEC3, ITGB4, ITLN1, JCHAIN, JPH4, KCNH8, KCNJ10, KIF14, KIF18B, KIN, KLC3, KLHDC7B, KLHDC8B, KRT1, KRT79, LCN8, LGALS9B, LHFPL2, LIPM, LIX1, LRRN1, LSM3, LSMEM1, LTF, LUC7L3, LY96, MAPK10, MARCHF1, MDGA1, MICU3, MKI67, MMP8, MMP9, MOCS1, MPO, MRGPRE, MSLN, MSR1, MYL4, MYO16, MYO18B, MYOF, MYOM2, MYT1L, NAIP, NCAPG2, NECAB2, NECTIN2, NFXL1, NIBAN3, NPEPPS, NPFFR1, NXF3, OCLN, OGT, OLAH, OLFML2B, OLIG1, OLIG2, OR7D2, OVCH1, P2RX7, PC, PCGF3, PDCD1LG2, PDE3A, PGLYRP1, PGM5, PKM, PNMA8A, PPFIA4, PPP1R9A, PPP2R3B, PPT1, PRP4K, PRSS33, PRSS41, PTGDR2, PTH2R, PTPN4, PYHIN1, RAB32, RAB39A, RAD51C, RCAN1, RGL3, RNASE1, RNASE3, RNF175, RPL34, RPRM, RPS24, RRM2, RSAD2, RUFY4, RUNDC3A, S100A8, S100B, SAMD4A, SDC3, SIGLEC1, SIGLEC16, SIGLEC8, SLAMF7, SLAMF8, SLC1A3, SLC25A39, SLC29A1, SLC2A14, SLC38A11, SLC5A11, SLC6A12, SLCO5A1, SLIT2, SMIM1, SMN1, SMOC2, SMPD3, SNCA, SOWAHC, ST18, STAP1, STARD9, STAT4, STOX1, SUSD4, SYCE1, SYTL2, TARS2, TBC1D3, TCF4, TCL1B, TCN2, TESC, TGM2, TGM3, TKTL1, TLR7, TMC5, TMEM45A, TMTC1, TNNT1, TOP2A, TPST1, TPX2, TRPC6, TRPV4, TRPV5, TSPAN13, TUBA3C, TUBB6, UBE2J1, UGT2B11, UNC45B, UNC5B, VAMP5, VSIG10, VSIG4, VSTM1, VWCE, WARS1, WASHC2A, WFDC10B, WFDC13, ZBED11, ZDHHC11, ZNF142

Column: 41531_2024_636_MOESM7_ESM.xlsx-SData_5-Unnamed_1; 41531_2024_636_MOESM7_ESM.xlsx-SData_5-Unnamed_2
Genes (81): ASXL3, BAG3, BIN3, BRIP1, BST1, C5orf24, CAB39L, CAMK2D, CD19, CHD9, CHRNB1, CLCN3, CRHR1, CRLS1, CTSB, CYRIB, DLG2, DNAH17, DYRK1A, ELOVL7, FAM171A2, FAM47E, FAM47E-STBD1, FBRSL1, FCGR2A, FGF20, FYN, GAK, GALC, GBF1, GCH1, GPNMB, HIP1R, HLA-DRB5, IGSF9B, INPP5F, IP6K2, ITGA8, ITPKB, KCNIP3, KCNS3, KPNA1, KRTCAP2, LCORL, LRRK2, MAP4K4, MBNL2, MCCC1, MED12L, MEX3C, MIPOL1, NOD2, NUCKS1, PAM, PMVK, RAB29, RETREG3, RIMS1, RIT2, RNF141, RPS12, RPS6KL1, SATB1, SCAF11, SCARB2, SETD1A, SH3GL2, SIPA1L2, SNCA, SPPL2B, SPTSSB, STK39, SYT17, TMEM163, TMEM175, TRIM40, UBAP2, UBTF, VAMP4, VPS13C, WNT3

Column: 41531_2024_636_MOESM8_ESM.xlsx-SData_6-Supplementary_Data_6_Differential_expression_of_monogenic_parkinsonism_genes; 41531_2024_636_MOESM8_ESM.xlsx-SData_6-Unnamed_1
Genes (30): ATP13A2, ATP1A3, C19orf12, CSF1R, DCTN1, DNAJC6, FBXO7, FTL, GCH1, GRN, LRRK2, LYST, OPA3, PANK2, PARK7, PINK1, PLA2G6, PRKN, PRKRA, PTRHD1, RAB39B, SLC30A10, SLC39A14, SNCA, SPG11, SPR, SYNJ1, VPS13A, VPS35, WDR4

Column: 41531_2024_636_MOESM10_ESM.xlsx-SData_8-Unnamed_1
Genes (358): ABCA13, ABCC4, ABHD2, ABI1, AFF1, AFF2, AGTPBP1, AKAP7, ANK1, ANKIB1, ANKRD17, ANKRD36C, ARAP2, ARHGAP12, ARHGAP5, ASAP1, ASH1L, ASH2L, ATAD2B, ATF2, ATP11B, ATP5F1C, ATP6V0A1, ATXN7, AURKA, BACH1, BANP, BAZ2A, BCL11B, BMP2K, C6orf136, CACTIN, CAMK1D, CAMKMT, CAMSAP1, CAPRIN1, CARM1, CCAR1, CCDC15, CCDC66, CCDC9, CCDC91, CCT2, CDC27, CDK8, CDKL1, CDYL, CEP192, CEPT1, CHD2, CHD6, CHPT1, CHST15, CNN2, CORO1C, CREBBP, CRPPA, CRY2, CSF2RA, CSNK1G3, CTBP1, CTDP1, DCAF6, DCP2, DDI2, DDX6, DEF6, DEK, DENND4A, DHRSX, DNAJC6, DOP1B, DYNC1H1, DYRK1A, EHMT1, ELK4, EMB, EMILIN2, EP300, EPB41, ERBB2, ERBIN, ERCC6, ERICH1, ESYT2, FAM120A, FAM13B, FANCL, FARSA, FBXO7, FBXW4, FBXW7, FCHO2, FGD4, FKBP8, FLACC1, FNDC3B, FOXN2, FOXN3, FRMD4A, GAPVD1, GCAT, GIGYF2, GMIP, GNB1, GPATCH1, GPBP1, GPBP1L1, GRHPR, GSE1, HADHB, HAGH, HECTD4, HERC1, HIPK2, HIPK3, HNRNPC, HP1BP3, HPS4, IFNGR2, IGF2R, IKZF1, INTS6L, ITFG2, ITGAL, ITGAM, ITGAX, KANK2, KANSL1, KDM4B, KIDINS220, KLHL8, KRABD5, LCOR, LEPROTL1, LINS1, LMBR1, LRCH3, MAN1A2, MAN2A1, MANBA, MAP3K1, MAPK1, MARCHF6, MARK3, MARK4, MBNL1, MBOAT2, MCU, MED13, MED13L, METTL3, MFSD8, MGA, MIB1, MINPP1, MKLN1, MORC3, MVP, MYBL2, MYO9B, N4BP2L2, NAB1, NBAS, NCF1, NCOA2, NCOA4, NCOR1, NEIL3, NFAT5, NFATC3, NFE2L2, NIPBL, NPRL3, NR2C2, NRXN3, NUP50, NUP54, NUP98, OAT, OGA, OGDH, OPA1, ORC4, OXNAD1, PABPC1, PALS2, PAN3, PARN, PARP8, PCMT1, PCMTD1, PCNT, PDCD11, PDE3B, PDE8A, PDS5A, PHC3, PHLPP2, PI4KB, PICALM, PIP4K2A, PIP5K1C, PKNOX1, PLEKHM2, PLEKHM3, PLPBP, PLXNC1, POLD1, POLE2, POM121, PPP2R3B, PPP6R2, PPP6R3, PRKCB, PRKD3, PRRC2C, PTEN, PTPRA, PTTG1IP, QSOX2, R3HDM1, RAB3D, RAB3IP, RAD18, RAD23B, RAD54L2, RANBP9, RBM23, RBM33, RBM39, RBM6, RCL1, RELL1, REPS1, RGCC, RHBDD1, RHOBTB3, RHOF, RHOT1, RILPL1, RNASEH2B, RNF10, RNF13, RNF19A, RSBN1L, RSU1, SAMHD1, SCAF11, SCARF1, SCLT1, SCMH1, SCYL2, SDF4, SEC24B, SEC62, SEMA4B, SEPSECS, SETD2, SETD3, SHKBP1, SHOC2, SIRT5, SKA3, SLAIN1, SLAIN2, SLC14A1, SLC37A3, SLC38A9, SLC39A8, SLC43A1, SLC45A4, SLC8A1, SLTM, SMAD2, SMARCA5, SMC1A, SMG1, SNRK, SOX6, SP3, SPG11, SPG21, SPI1, SPPL3, STIL, STRN3, STT3B, STX6, SUCO, SWT1, TASOR, TBC1D1, TBC1D14, TBC1D31, TCEANC, TERF2, TET2, TFDP1, TFRC, TIMMDC1, TMCC2, TMED2, TMEM131L, TMEM138, TMEM181, TMEM245, TMEM71, TNPO1, TOP1, TRIM58, TRIP12, TSPAN5, TTC13, TTC39C, TUT7, TXNDC16, UBAP2, UBE2D2, UBE2G1, UBE3A, UBQLN1, UBR2, UBR5, UIMC1, USP25, USP32, USP6NL, VAPB, VASP, VIRMA, VMP1, VPS13C, VRK1, WDR1, WDR37, WNK1, XPO1, XPO7, XRN1, YIPF6, YME1L1, YPEL2, YY1AP1, ZBTB44, ZC3H18, ZC3H7B, ZCCHC2, ZDHHC20, ZFAND6, ZKSCAN1, ZMYND8, ZNF236, ZNF362, ZNF451, ZNF516, ZNF638, ZNF652

Column: 41531_2024_636_MOESM10_ESM.xlsx-SData_8-Unnamed_2
Genes (358): ABCA13, ABCC4, ABHD2, ABI1, AFF1, AFF2, AGTPBP1, AKAP7, ANK1, ANKIB1, ANKRD17, ANKRD36C, ARAP2, ARHGAP12, ARHGAP5, ASAP1, ASH1L, ASH2L, ATAD2B, ATF2, ATP11B, ATP5F1C, ATP6V0A1, ATXN7, AURKA, BACH1, BANP, BAZ2A, BCL11B, BMP2K, C6orf136, CACTIN, CAMK1D, CAMKMT, CAMSAP1, CAPRIN1, CARM1, CCAR1, CCDC15, CCDC66, CCDC9, CCDC91, CCT2, CDC27, CDK8, CDKL1, CDYL, CEP192, CEPT1, CHD2, CHD6, CHPT1, CHST15, CNN2, CORO1C, CREBBP, CRPPA, CRY2, CSF2RA, CSNK1G3, CTBP1, CTDP1, DCAF6, DCP2, DDI2, DDX6, DEF6, DEK, DENND4A, DHRSX, DNAJC6, DOP1B, DYNC1H1, DYRK1A, EHMT1, ELK4, EMB, EMILIN2, EP300, EPB41, ERBB2, ERBIN, ERCC6, ERICH1, ESYT2, FAM120A, FAM13B, FANCL, FARSA, FBXO7, FBXW4, FBXW7, FCHO2, FGD4, FKBP8, FLACC1, FNDC3B, FOXN2, FOXN3, FRMD4A, GAPVD1, GCAT, GIGYF2, GMIP, GNB1, GPATCH1, GPBP1, GPBP1L1, GRHPR, GSE1, HADHB, HAGH, HECTD4, HERC1, HIPK2, HIPK3, HNRNPC, HP1BP3, HPS4, IFNGR2, IGF2R, IKZF1, INTS6L, ITFG2, ITGAL, ITGAM, ITGAX, KANK2, KANSL1, KDM4B, KIDINS220, KLHL8, KRABD5, LCOR, LEPROTL1, LINS1, LMBR1, LRCH3, MAN1A2, MAN2A1, MANBA, MAP3K1, MAPK1, MARCHF6, MARK3, MARK4, MBNL1, MBOAT2, MCU, MED13, MED13L, METTL3, MFSD8, MGA, MIB1, MINPP1, MKLN1, MORC3, MVP, MYBL2, MYO9B, N4BP2L2, NAB1, NBAS, NCF1, NCOA2, NCOA4, NCOR1, NEIL3, NFAT5, NFATC3, NFE2L2, NIPBL, NPRL3, NR2C2, NRXN3, NUP50, NUP54, NUP98, OAT, OGA, OGDH, OPA1, ORC4, OXNAD1, PABPC1, PAN3, PARN, PARP8, PCMT1, PCMTD1, PCNT, PDCD11, PDE3B, PDE8A, PDS5A, PHC3, PHLPP2, PI4KB, PICALM, PIP4K2A, PIP5K1C, PKNOX1, PLEKHM2, PLEKHM3, PLPBP, PLXNC1, POLD1, POLE2, POM121, PPP2R3B, PPP6R2, PPP6R3, PRKCB, PRKD3, PRRC2C, PTEN, PTPRA, PTTG1IP, QSOX2, R3HDM1, RAB3D, RAB3IP, RAD18, RAD23B, RAD54L2, RANBP9, RBM23, RBM33, RBM39, RBM6, RCL1, RELL1, REPS1, RGCC, RHBDD1, RHOBTB3, RHOF, RHOT1, RILPL1, RNASEH2B, RNF10, RNF13, RNF19A, RSBN1L, RSU1, SAMHD1, SCAF11, SCARF1, SCLT1, SCMH1, SCNM1, SCYL2, SDF4, SEC24B, SEC62, SEMA4B, SEPSECS, SETD2, SETD3, SHKBP1, SHOC2, SIRT5, SKA3, SLAIN1, SLAIN2, SLC14A1, SLC37A3, SLC38A9, SLC39A8, SLC43A1, SLC45A4, SLC8A1, SLTM, SMAD2, SMARCA5, SMC1A, SMG1, SNRK, SOX6, SP3, SPG11, SPG21, SPI1, SPPL3, STIL, STRN3, STT3B, STX6, SUCO, SWT1, TASOR, TBC1D1, TBC1D14, TBC1D31, TCEANC, TERF2, TET2, TFDP1, TFRC, TIMMDC1, TMCC2, TMED2, TMEM131L, TMEM138, TMEM181, TMEM245, TMEM71, TNPO1, TOP1, TRIM58, TRIP12, TSPAN5, TTC13, TTC39C, TUT7, TXNDC16, UBAP2, UBE2D2, UBE2G1, UBE3A, UBQLN1, UBR2, UBR5, UIMC1, USP25, USP32, USP6NL, VAPB, VASP, VIRMA, VMP1, VPS13C, VRK1, WDR1, WDR37, WNK1, XPO1, XPO7, XRN1, YIPF6, YME1L1, YPEL2, YY1AP1, ZBTB44, ZC3H18, ZC3H7B, ZCCHC2, ZDHHC20, ZFAND6, ZKSCAN1, ZMYND8, ZNF236, ZNF362, ZNF451, ZNF516, ZNF638, ZNF652

Column: 41531_2024_636_MOESM11_ESM.xlsx-SData_9-Unnamed_1
Genes (27): ADGRB3, AFF4, AKT3, ARL6IP1, DOP1B, HOMER1, INTS6L, KDM4C, LRBA, MAPK9, NEBL, NTRK2, NTRK3, PSEN1, RARS1, RERE, RHBDD1, RUFY2, SLAIN1, SLC2A13, SLC8A1, STIL, TACC1, TAMM41, UBQLN1, ZGRF1, ZHX3

Column: 41531_2024_636_MOESM13_ESM.xlsx-SData_11-Supplementary_Data_11_Differential_expression_of_circRNA_regulators; 41531_2024_636_MOESM13_ESM.xlsx-SData_11-Unnamed_1
Genes (14): ADAR, ADARB1, DHX9, FUS, HNRNPC, ILF3, MBNL1, NOVA2, NUDT21, QKI, RNASEL, TNRC6A, TNRC6B, TNRC6C
